Paper: PMC4945165
Gene lists read by software from the paper's tables and supplementary files (Rummagene). Names were converted to human gene symbols, whatever the organism studied; row order is not kept.

Column: mv-v22-783.nxml--Gene
Caption: In these analyses, five gene regions showed significant (p<4.3 × 10−6) evidence of association (**Table 2**)  Significant gene-based association results (p<4.3 × 10−6)PTCHD2CRISP3NAP1L4FSCBAP3B2
Genes (5): NAP1L4 DISP3 AP3B2 CRISP3 FSCB
